Source: Rummagene, which extracts columns of genes from supplementary tables. Genes are given as human symbols even where the study used another organism, and not in the table's order.

Genes (8): ADAM10 ADAMTS5 CNGB3 GRM7 PIWIL2 RBFOX1 SEMA3D SLC5A7
Column: biomolecules-15-00926.nxml-Table_1-CharacterizedDNA_Sequences

Paper: PMC12292538
